Paper: PMC10942353 (part 4 of 9)
Source: Rummagene, which extracts columns of genes from supplementary tables. Genes are given as human symbols even where the study used another organism, and not in the table's order.

Column: media-2.xlsx-ARID4B-TABLE_S2H
Genes (1261): AARS1, AASDH, AATF, ABCF1, ABHD14B, ABI1, ACAA2, ACADM, ACAT1, ACAT2, ACBD3, ACIN1, ACLY, ACO2, ACTA2, ACTB, ACTC1, ACTL6A, ACTN1, ACTN4, ACTR1A, ACTR1B, ACTR2, ADAMTSL2, ADD1, ADD3, ADISSP, ADNP, ADSS2, AFF4, AGO3, AHCYL1, AHCYL2, AHNAK, AIDA, AIFM1, AIMP1, AIP, AKAP12, AKAP17A, AKR7A2, ALDH18A1, ALDH1B1, ALDH2, ALDH3A2, ALDH7A1, ALDH9A1, ALDOA, ALKBH5, ANAPC7, ANP32A, ANP32B, ANP32E, ANXA2, ANXA5, ANXA6, AP3B1, AP3D1, AP3M1, AP3S1, APIP, APRT, AQR, ARF1, ARF5, ARG1, ARHGDIA, ARID4A, ARID4B, ARK2N, ARL1, ARL2, ARL6IP4, ASAH1, ASNS, ATE1, ATF7IP, ATIC, ATP1A1, ATP5F1A, ATP5F1B, ATP5F1C, ATP5IF1, ATP5PB, ATP5PD, ATP5PO, ATP6AP2, ATRX, ATXN2, AURKB, AZGP1, BABAM1, BACC1, BAG4, BASP1, BAX, BCAT2, BCCIP, BCLAF1, BLOC1S3, BOLA2B, BOP1, BRD2, BRD3, BRD3OS, BRD4, BRD9, BRMS1, BRMS1L, BRPF1, BTF3, BTF3L4, BUD13, BZW2, C11orf58, C11orf96, C12orf43, C12orf57, C1QBP, C1orf35, C1orf52, C2orf68, C3, CACTIN, CAD, CALM2, CALML5, CALR, CALU, CAND1, CANX, CAPNS1, CAPZA1, CAPZA2, CAPZB, CARHSP1, CASK, CAST, CBLL1, CBX1, CBX2, CBX3, CBX4, CBX5, CC2D1A, CC2D2B, CCAR2, CCDC12, CCDC43, CCDC47, CCDC50, CCNK, CCNT1, CCT2, CCT3, CCT4, CCT5, CCT6A, CCT7, CCT8, CDC37, CDC42BPA, CDK1, CDK11B, CDK12, CDK5, CDV3, CEBPZ, CENPF, CETN2, CFAP20, CFDP1, CFL1, CHCHD4, CHD1, CHD3, CHD4, CHD8, CHMP4A, CHP1, CHTOP, CIRBP, CIRSR, CIZ1, CKB, CKMT1A, CLASP2, CLASRP, CLINT1, CLNS1A, CLPX, CLTA, CLTB, CLTC, CLU, CNBP, CNDP2, CNP, COA6, COIL, CORO1B, CORO7, COX5A, COXFA4, CPNE1, CPOX, CPSF1, CPSF2, CPSF3, CPSF4, CPSF6, CPSF7, CPVL, CREB5, CREBBP, CRKL, CS, CSE1L, CSNK2A1, CSNK2A2, CSNK2B, CSTB, CSTF2, CTH, CTNND1, CTPS1, CTSB, CTSC, CTSD, CTTN, CUL4B, CUTA, CWC15, CWC27, CWF19L2, DARS1, DBN1, DCAF16, DCAF7, DCD, DCP1A, DCP2, DCTN1, DCTN2, DCTPP1, DCXR, DDB1, DDX1, DDX10, DDX17, DDX19B, DDX24, DDX39B, DDX3X, DDX41, DDX42, DDX46, DECR1, DEK, DENR, DFFA, DGKZ, DHX15, DHX16, DHX38, DHX8, DHX9, DIDO1, DIMT1, DIP2A, DKC1, DLAT, DLD, DLST, DNAJA1, DNAJA2, DNAJB11, DNAJB6, DNAJC10, DNAJC21, DNAJC8, DNAJC9, DNM1L, DPF2, DPY30, DPYSL2, DR1, DRAP1, DROSHA, DSG1, DSG2, DSP, DTD1, DUT, DVL2, DVL3, DYNC1H1, DYNC1I2, DYNC1LI1, DYNC1LI2, DYNLL1, DYNLL2, DYNLRB1, DYNLT1, ECD, ECH1, ECHS1, ECI1, EDEM3, EDF1, EEA1, EED, EEF1A1, EEF1A2, EEF1B2, EEF1D, EEF1E1, EEF1G, EEF2, EFTUD2, EIF1, EIF1AD, EIF1AX, EIF2S1, EIF2S2, EIF3A, EIF3B, EIF3C, EIF3D, EIF3E, EIF3F, EIF3G, EIF3H, EIF3I, EIF3K, EIF3L, EIF4A1, EIF4A2, EIF4A3, EIF4B, EIF4EBP1, EIF4H, EIF5, EIF5A, EIF5B, EIF6, ELAVL1, ELL, ELOA, ELOB, ELOC, ELOF1, EMD, ENAH, ENO1, ENO2, ENY2, EPB41L2, EPCAM, EPPK1, EPRS1, ERC1, ERCC1, ERH, ERICH1, ERO1A, ERP29, ERP44, ESD, ESF1, ETFA, EZR, FAM120A, FAM133B, FAM50A, FARP1, FASN, FBL, FBN1, FBN2, FBXO3, FH, FHL1, FIP1L1, FKBP4, FLNA, FLNB, FOXC1, FOXK1, FOXK2, FRA10AC1, FRMD1, FTSJ3, FUBP1, FUBP3, FUCA1, FUCA2, FXR1, FXR2, G6PD, GALC, GALK1, GANAB, GAPDH, GART, GATA6, GATAD2B, GCFC2, GCN1, GDI2, GGCT, GGH, GIGYF2, GLO1, GLOD4, GLRX5, GLYR1, GMPS, GNB1, GNL1, GOLGB1, GOT2, GPALPP1, GPATCH1, GPATCH2, GPATCH8, GPBP1, GPI, GPKOW, GPRASP2, GPX1, GPX4, GRHPR, GRN, GRWD1, GSN, GSPT1, GSR, GSTO1, GSTP1, GTF2A1, GTF2E1, GTF2E2, GTF2F1, GTF2F2, GYG1, H1-10, H1-2, H2AC11, H2AC18, H2AC6, H2AX, H2AZ1, H2BC17, H2BC18, H3C14, H3C7, H4C16, HACD3, HADH, HAGH, HAX1, HDAC1, HDAC2, HDGF, HDGFL2, HDGFL3, HDHD2, HEXIM1, HIBADH, HIRIP3, HMGA1, HMGA2, HMGB1, HMGB2, HMGB3, HMGCS1, HMGN5, HMGXB4, HMOX2, HNRNPA0, HNRNPA1, HNRNPA2B1, HNRNPA3, HNRNPAB, HNRNPC, HNRNPD, HNRNPDL, HNRNPF, HNRNPH2, HNRNPH3, HNRNPK, HNRNPLL, HNRNPM, HNRNPU, HNRNPUL1, HNRNPUL2, HP1BP3, HPRT1, HSBP1, HSD17B10, HSP90AA1, HSP90AB1, HSP90B1, HSPA1B, HSPA2, HSPA4, HSPA6, HSPA8, HSPA9, HSPB1, HSPD1, HSPE1, HSPH1, HTATSF1, HUWE1, HYOU1, IARS2, IBA57, IDH3A, IFRD1, IFRD2, ILF3, IMP3, IMPDH2, INA, ING1, ING2, INTS3, IPO5, IPO7, IRS4, ISOC2, ITGB4, IWS1, JMJD6, JPT1, JUP, KARS1, KAT7, KATNB1, KCMF1, KCTD12, KCTD15, KDM1A, KDM3B, KGD4, KHSRP, KIF11, KLHDC4, KLHL26, KPNA1, KPNA2, KPNA3, KPNA6, KPNB1, KPRP, KRI1, KTN1, LAMA1, LANCL1, LAP3, LARS1, LBR, LCP1, LDHA, LDHB, LENG8, LETM1, LGALS3BP, LGALS7, LGMN, LIMK2, LMNB1, LOC102724023, LOC102724594, LONP1, LRPAP1, LRPPRC, LRRC47, LSG1, LTA4H, LTV1, LUC7L, LUC7L2, LUC7L3, LYAR, LYSMD2, MACROD1, MAGOH, MAK16, MANF, MAP1B, MAP4, MAPRE1, MARCKS, MAT2A, MAX, MBTD1, MCCC2, MCM2, MCM3, MCM4, MCM5, MCM7, MCTS1, MDH1, MDH2, MEAF6, MED1, MED4, METTL3, MFAP1, MICU1, MICU2, MIER1, MIF, MLLT11, MMP24OS, MMS19, MRFAP1, MRPL40, MRPL46, MRPS35, MRTO4, MSH2, MSH6, MSI1, MSRB2, MTA2, MTERF1, MTHFD1, MTHFD2, MTPN, MTREX, MYH10, MYH11, MYH14, MYH9, MYL12A, MYL12B, MYL6, MYL6B, MYO1B, MYO1C, MYO1D, MYO1E, MYO5A, MYO6, NAA10, NAA15, NAA35, NACA, NACA2, NAF1, NAMPT, NAP1L1, NARS1, NASP, NCBP1, NCBP2, NCBP3, NCOA5, NDUFA8, NDUFS2, NDUFS3, NEBL, NEFL, NEFM, NELFB, NELFCD, NELFE, NGDN, NHERF1, NID1, NIPSNAP1, NIPSNAP2, NIT1, NKAP, NKAPD1, NKTR, NME1, NME1-NME2, NMT1, NOC4L, NOL10, NOLC1, NONO, NOP14, NOP2, NOP56, NOP58, NOPCHAP1, NPEPPS, NPM1, NRDE2, NSF, NSRP1, NSUN2, NT5DC1, NT5DC2, NTPCR, NUBP2, NUCKS1, NUCLEOLIN, NUDC, NUDT21, NUDT5, NUFIP2, NUMA1, NUP133, NUP160, NUP214, NUP93, OAT, OCLN, OLA1, OSBP2, OSBPL8, OXCT1, P3H1, P4HA1, P4HA2, P4HB, PA2G4, PABIR2, PABPC1, PABPC4, PACSIN2, PAGR1, PAPOLA, PAPSS1, PARN, PARP1, PARS2, PAWR, PAXBP1, PCBP1, PCBP2, PCBP3, PCID2, PCMT1, PCNA, PDAP1, PDCD10, PDCD4, PDCD6, PDCD6IP, PDCL, PDHA1, PDHB, PDIA3, PDIA4, PDIA6, PDK3, PDS5B, PEBP1, PEG10, PELO, PEPD, PES1, PEX19, PFKL, PFKP, PFN1, PFN2, PGAM1, PGD, PGK1, PGLS, PGRMC1, PHAX, PHB2, PHF10, PHF23, PHF5A, PHF6, PHGDH, PIH1D1, PIK3C2A, PIN1, PIP, PIP4K2A, PIP4K2B, PIP4K2C, PIP5KL1, PITHD1, PKM, PLEC, PLOD1, PLOD3, PLS1, PLS3, PMPCB, PNP, POLD2, POLD3, POLDIP2, POLE3, POLR1F, POLR2E, PPA1, PPA2, PPAN-P2RY11, PPIA, PPIB, PPIF, PPIG, PPIH, PPIL3, PPIL4, PPM1G, PPME1, PPP1CB, PPP1R11, PPP1R12A, PPP1R7, PPP1R8, PPP2CA, PPP2R1A, PPP6R3, PPT1, PQBP1, PRAF2, PRDX1, PRDX2, PRDX3, PRDX4, PRDX5, PRDX6, PREP, PRKAR2A, PRKCD, PRKCSH, PRKDC, PRKRIP1, PRMT1, PRMT5, PRP4K, PRPF38A, PRPF38B, PRPF40A, PRPF6, PRPF8, PRPS1, PRPSAP2, PRRC2A, PSAP, PSAT1, PSIP1, PSMA1, PSMA3, PSMA5, PSMA7, PSMB4, PSMB6, PSMB7, PSMC1, PSMC2, PSMC3, PSMC4, PSMC5, PSMD10, PSMD14, PSMD2, PSMD3, PSMD4, PSMD7, PSME2, PSME3, PSME3IP1, PSPC1, PTBP1, PTGES3, PTMA, PTPN11, PUF60, PUS1, PYCR1, PYGB, PYGL, QTRT2, RAB1B, RABL6, RACK1, RAD23A, RAD23B, RANBP1, RANBP3, RAVER1, RBBP4, RBBP6, RBBP7, RBFA, RBM10, RBM12, RBM14, RBM14-RBM4, RBM15, RBM17, RBM19, RBM22, RBM23, RBM25, RBM26, RBM27, RBM3, RBM39, RBM4B, RBM8A, RBMS1, RBMX, RBMX2, RCC2, RCN1, RCN2, RDX, REPS1, RIF1, RING1, RIOK1, RIOK2, RIOX2, RNASET2, RNF10, RNF113A, RNF2, RNPS1, RO60, RP9, RPA1, RPA3, RPL10, RPL12, RPL13, RPL14, RPL17-C18orf32, RPL18A, RPL21, RPL22, RPL22L1, RPL23, RPL23A, RPL24, RPL27, RPL29, RPL3, RPL4, RPL5, RPL6, RPLP0, RPLP1, RPLP2, RPS11, RPS12, RPS13, RPS15, RPS17, RPS19, RPS2, RPS21, RPS23, RPS24, RPS28, RPS3, RPS3A, RPS4X, RPS5, RPS6KA1, RPS6KA3, RPS7, RPSA, RREB1, RRM1, RRP1, RRP1B, RSRC1, RSRC2, RTCA, RTF1, RUVBL1, RUVBL2, RYBP, S100A11, S100A7, S100A9, SACK1E, SACK1G, SAE1, SAFB, SAFB2, SAP130, SAP30, SAP30BP, SAP30L, SART1, SART3, SBNO1, SCAF1, SCAF11, SCAF4, SCAF8, SDAD1, SDE2, SDHA, SEC24C, SEC63, SELENOH, SERBP1, SERPINH1, SET, SETD7, SF3B2, SF3B3, SF3B4, SFPQ, SFSWAP, SHMT2, SIN3A, SIN3B, SINHCAF, SKIC8, SKP1, SLBP, SLC25A3, SLC25A5, SLC25A6, SLC3A2, SLC4A7, SLIT2, SLU7, SMARCA4, SMARCA5, SMARCB1, SMARCC1, SMARCC2, SMARCD1, SMARCE1, SMC1A, SMC3, SMC4, SMG6, SMU1, SND1, SNIP1, SNRNP200, SNRNP27, SNRNP40, SNRNP70, SNRPA, SNRPC, SNRPD1, SNRPD2, SNRPD3, SNRPE, SNRPF, SNRPG, SNRPN, SNW1, SOD1, SOD2, SON, SPR, SPTAN1, SPTBN1, SPTBN2, SREK1, SREK1IP1, SRP14, SRP9, SRPK1, SRRM1, SRRM2, SRRT, SRSF1, SRSF10, SRSF2, SRSF3, SRSF4, SRSF5, SRSF6, SRSF7, SRSF9, SS18, SSB, SSBP1, SSRP1, ST13, STEEP1, STIP1, STK24, STK26, STMN1, STOML2, STRAP, SUB1, SUCLG1, SUDS3, SUMO2, SUPT16H, SUPT4H1, SUPT5H, SYMPK, SYNCRIP, TACO1, TAF10, TAF15, TAF2, TAF4, TAF5, TAF8, TAF9, TAGLN2, TAOK2, TARDBP, TBC1D10B, TCEAL2, TCOF1, TCP1, TDP1, TFAM, TFIP11, THOC2, THRAP3, TIMM13, TIMM44, TIMM50, TJP1, TKT, TMA16, TMC3, TMEM165, TMEM222, TMLHE, TMOD1, TMOD2, TMOD3, TMPO, TMX1, TNIK, TNRC18, TOM1, TOP1, TOP2A, TOP2B, TP53BP1, TPI1, TPM1, TPM3, TPM4, TPP1, TPR, TPT1, TRA2A, TRA2B, TRAP1, TRAPPC4, TRIM21, TRIM28, TRIP13, TRIP6, TRIR, TRMT10A, TRMT112, TSR1, TSR2, TSR3, TTC14, TTI1, TUBA1A, TUBA1B, TUBA1C, TUBA8, TUBAL3, TUBB, TUBB2A, TUBB2B, TUBB3, TUBB4A, TUBB4B, TUBB6, TUBB8, TUBG1, TUFM, TWSG1, TXN, TXNDC12, TXNL1, TXNL4A, TXNRD1, U2AF2, U2SURP, UBA2, UBAP2L, UBE2E1, UBE2E2, UBE2L3, UBE2M, UBE2O, UBE2Z, UBP1, UBQLN2, UBTF, UGGT1, UQCRC2, USP14, USP16, UTP18, UTP25, VAT1, VBP1, VCL, VCP, VIM, VPS4A, VPS4B, VRK3, WARS1, WBP11, WBP4, WDR12, WDR33, WDR44, WDR70, WDR77, WDR81, WDR82, WDR83, WNK1, WNT7B, WTAP, XPO1, XPOT, XRCC1, XRCC5, XRCC6, YARS1, YBX1, YBX3, YLPM1, YPEL5, YTHDC1, YTHDF2, YWHAB, YWHAE, YWHAG, YWHAH, YWHAQ, YWHAZ, ZC3H12C, ZC3H13, ZC3H18, ZC3H4, ZCCHC17, ZNF207, ZNF24, ZNF326, ZNF672, ZNF768, ZRANB2, ZYX

Column: media-2.xlsx-BRMS1-TABLE_S2I
Genes (1373): AARS1, AASDH, AASS, AATF, ABCF1, ABCF2, ABHD14B, ACAA2, ACADM, ACAT1, ACAT2, ACBD3, ACIN1, ACO2, ACTA2, ACTB, ACTC1, ACTL6A, ACTN1, ACTN4, ACTR1A, ACTR1B, ACTR2, ADAMTSL2, ADD1, ADISSP, ADNP, ADRM1, ADSS2, AFDN, AFF4, AFG2A, AFG2B, AGK, AGTPBP1, AHCY, AHCYL1, AHNAK, AHSA1, AIDA, AIFM1, AIMP1, AIP, AKAP1, AKAP12, AKAP17A, AKAP8L, ALDH18A1, ALDH1B1, ALDH2, ALDH3A2, ALDH7A1, ALDOA, ANKHD1, ANKRD17, ANP32A, ANP32B, ANP32E, ANXA2, ANXA5, ANXA6, ANXA7, AP3B1, AP3D1, AP3M1, AP3S1, APIP, APMAP, AQR, ARF1, ARF5, ARFGEF1, ARG1, ARHGDIA, ARID1A, ARID4A, ARID4B, ARK2N, ARL1, ARL2, ARL6IP4, ARMC3, ASNS, ATE1, ATIC, ATP2A2, ATP5F1A, ATP5F1B, ATP5F1C, ATP5IF1, ATP5PD, ATP6V1H, ATRX, ATXN2, ATXN2L, BAHCC1, BASP1, BAX, BBX, BCAT1, BCCIP, BCKDHA, BCL7A, BCLAF1, BLMH, BLOC1S3, BMS1, BOLA2B, BOP1, BRD2, BRD3, BRD3OS, BRD4, BRMS1, BRPF1, BTF3, BTF3L4, BUD13, BZW2, C11orf58, C12orf43, C12orf57, C1QBP, C1orf35, C1orf52, C2orf68, C3, CACTIN, CACYBP, CAD, CALM2, CALML5, CALR, CALU, CAMK2D, CAMK2G, CAND1, CANX, CAPNS1, CAPZA1, CAPZA2, CAPZB, CARHSP1, CASK, CASP14, CAST, CBLL1, CBX1, CBX2, CBX3, CBX4, CBX5, CC2D1A, CC2D2B, CCAR2, CCDC43, CCDC50, CCNK, CCNT1, CCT2, CCT3, CCT4, CCT5, CCT6A, CCT7, CCT8, CDC37, CDC42BPA, CDC42EP1, CDIPT, CDK1, CDK11B, CDK12, CDK5, CDV3, CEBPZ, CENPF, CETN2, CFAP20, CFDP1, CFL1, CHCHD4, CHD1, CHD4, CHD8, CHERP, CHID1, CHRAC1, CHTOP, CIAO1, CIRBP, CIRSR, CIZ1, CKB, CKM, CKMT1A, CLASP2, CLASRP, CLINT1, CLNS1A, CLPX, CLTA, CLTB, CLTC, CMC1, CMTR1, CNBP, CNIH4, CNP, COA6, COIL, COPA, COPB2, CORO1C, COXFA4, CPNE1, CPSF1, CPSF2, CPSF3, CPSF4, CPSF6, CPSF7, CPVL, CREB5, CRKL, CS, CSE1L, CSNK2A1, CSNK2A2, CSNK2B, CSTB, CSTF2, CTH, CTNND1, CTPS1, CTSB, CTSC, CTTN, CTU2, CUL4B, CUTA, CWC15, CWC27, CWF19L2, CYFIP2, DARS1, DAXX, DBN1, DCAF16, DCAF7, DCD, DCLK1, DCP1A, DCP2, DCST1, DCTN2, DCTPP1, DCXR, DDB1, DDX1, DDX10, DDX17, DDX19B, DDX24, DDX39B, DDX3X, DDX41, DDX42, DDX46, DEK, DENR, DFFA, DGKZ, DHX15, DHX16, DHX38, DHX8, DHX9, DIDO1, DIMT1, DIP2A, DKC1, DLAT, DLD, DLG3, DLST, DNAH17, DNAJA1, DNAJA2, DNAJB11, DNAJB6, DNAJC10, DNAJC21, DNAJC8, DNAJC9, DPF2, DPM1, DPY30, DPYSL2, DPYSL3, DR1, DRAP1, DROSHA, DSG1, DSG2, DSP, DTD1, DUT, DVL2, DVL3, DYNC1H1, DYNC1I2, DYNC1LI1, DYNC1LI2, DYNLL1, DYNLL2, DYNLRB1, DYNLT1, ECH1, ECHDC1, ECHS1, ECI1, EDC4, EDEM3, EDF1, EEA1, EED, EEF1A1, EEF1A2, EEF1B2, EEF1D, EEF1E1, EEF1G, EEF2, EFTUD2, EIF1, EIF1AD, EIF1AX, EIF2B2, EIF2B4, EIF2B5, EIF2S1, EIF2S2, EIF2S3, EIF3A, EIF3B, EIF3C, EIF3D, EIF3E, EIF3F, EIF3G, EIF3H, EIF3I, EIF3L, EIF3M, EIF4A1, EIF4A2, EIF4A3, EIF4B, EIF4EBP1, EIF4G1, EIF4H, EIF5, EIF5A, EIF5B, EIF6, ELAVL1, ELL, ELOA, ELOB, ELOC, ELOF1, EMD, ENAH, ENO1, ENO2, EPB41L2, EPCAM, EPPK1, EPRS1, ERCC5, ERH, ERICH1, ERP29, ERP44, ESD, ESF1, ESYT2, ETFA, ETFB, EZR, FAF2, FAM120A, FAM133B, FAM50A, FANCI, FARP2, FARS2, FARSA, FASN, FASTKD5, FBL, FBN1, FBN2, FBXO22, FBXO3, FECH, FH, FIP1L1, FKBP3, FKBP4, FLI1, FLNA, FLNB, FMR1, FNBP4, FOXC1, FOXG1, FOXK1, FOXK2, FRA10AC1, FRMD6, FTSJ3, FUBP1, FUBP3, FUCA1, FUCA2, FXR1, FXR2, FYN, G3BP1, GAA, GALC, GALK1, GANAB, GAPDH, GART, GATA6, GATAD2B, GCAT, GCFC2, GCLM, GCN1, GDI2, GGCT, GGH, GGNBP2, GIGYF2, GLO1, GLOD4, GLRX3, GLYR1, GM2A, GMPS, GNA11, GNB1, GNB2, GNL1, GOLGB1, GOT1, GOT2, GPALPP1, GPATCH1, GPATCH2, GPATCH8, GPI, GPKOW, GPRASP2, GPRIN3, GPX1, GPX4, GRHPR, GRN, GRSF1, GRWD1, GSN, GSPT1, GSR, GSTO1, GSTP1, GTF2A1, GTF2E1, GTF2E2, GTF2F1, GTF2F2, GTPBP3, GYG1, H1-10, H1-2, H2AC11, H2AC18, H2AC6, H2AX, H2AZ1, H2BC17, H2BC18, H3C14, H3C7, H4C16, HACL2, HADH, HADHA, HAGH, HAX1, HBP1, HDAC1, HDAC2, HDGF, HDGFL2, HDGFL3, HEXIM1, HIBADH, HINT1, HIRIP3, HK1, HLA-A, HMGA1, HMGA2, HMGB1, HMGB2, HMGB3, HMGN5, HMGXB4, HNRNPA0, HNRNPA1, HNRNPA2B1, HNRNPA3, HNRNPAB, HNRNPC, HNRNPD, HNRNPDL, HNRNPF, HNRNPH2, HNRNPH3, HNRNPK, HNRNPLL, HNRNPM, HNRNPU, HNRNPUL1, HP1BP3, HPD, HPRT1, HSBP1, HSD17B10, HSP90AA1, HSP90AB1, HSP90B1, HSPA14, HSPA1B, HSPA2, HSPA4, HSPA4L, HSPA6, HSPA8, HSPA9, HSPB1, HSPD1, HSPE1, HSPH1, HTATSF1, HUWE1, HYOU1, IARS2, IBA57, IDH3A, IDH3B, IFRD1, IGBP1, IGF2BP1, IGF2BP3, ILF2, ILF3, IMPDH2, INA, ING1, ING2, INTS3, IP6K1, IPO4, IPO5, IPO7, IRAK1, IRS4, ISOC2, IWS1, JMJD6, JPT1, JUP, KARS1, KAT7, KATNA1, KATNB1, KCNC4, KCTD12, KCTD15, KDM1A, KDM3B, KHSRP, KIAA1143, KIF18B, KLC1, KLHDC4, KLHL26, KMT2D, KPNA1, KPNA2, KPNA3, KPNB1, KPRP, KRI1, KTN1, LARS1, LBR, LCP1, LDHA, LDHB, LENG8, LGALS3BP, LGMN, LIMK2, LKAAEAR1, LLGL1, LMNB1, LOC102724023, LOC102724594, LONP1, LRPPRC, LRRC47, LSG1, LTA4H, LTV1, LUC7L, LUC7L2, LUC7L3, LYPLAL1, MACROD1, MAGOH, MAK16, MANF, MAP1B, MAP2, MAP2K2, MAP4, MAPRE1, MARCKS, MARCKSL1, MAT2A, MAX, MCCC2, MCM2, MCM3, MCM4, MCM5, MCM6, MCM7, MCTS1, MDH1, MDH2, MEAF6, MED1, MED4, METTL15, METTL3, MFAP1, MIA3, MIER1, MIF, MLF2, MLLT11, MMP24OS, MMS19, MOGS, MPP2, MPST, MRFAP1, MRPL12, MRPL40, MRPS18C, MRPS31, MRPS35, MRTO4, MSH2, MSH6, MSI1, MSI2, MSN, MSRB2, MTHFD1, MTHFD2, MTPN, MTREX, MYBBP1A, MYH10, MYH11, MYH14, MYH9, MYL12A, MYL12B, MYL6, MYL6B, MYO19, MYO1B, MYO1C, MYO1D, MYO1E, MYO5A, MYO6, NAA10, NAA15, NACA, NACA2, NAF1, NAIP, NAMPT, NAP1L1, NASP, NCBP1, NCBP2, NCBP3, NCOA5, NDUFA5, NDUFA8, NDUFS2, NDUFS3, NDUFS8, NEFL, NEFM, NELFB, NELFCD, NELFE, NEMF, NFKBIL1, NGDN, NHERF1, NIPSNAP1, NIPSNAP2, NIT1, NKAP, NKAPD1, NKTR, NME1, NME1-NME2, NMT1, NOC3L, NOC4L, NOL10, NOLC1, NONO, NOP10, NOP56, NOP58, NOPCHAP1, NPM1, NRDE2, NSF, NSRP1, NSUN2, NT5DC2, NTPCR, NUBP2, NUCKS1, NUCLEOLIN, NUDC, NUDT21, NUDT5, NUFIP2, NUMA1, NUP133, NUP160, NUP188, NUP205, NUP210, NUP214, NUP93, OAT, OCLN, OLA1, OXSR1, P3H1, P4HA1, P4HA2, P4HB, PA2G4, PABIR2, PABPC1, PABPC4, PACSIN2, PAFAH1B3, PAGR1, PAPOLA, PAPSS1, PARN, PARP1, PARS2, PAWR, PAXBP1, PBXIP1, PCBP1, PCBP2, PCBP3, PCID2, PCK2, PCMT1, PCNA, PCYT1A, PDAP1, PDCD10, PDCD4, PDCD5, PDCD6, PDCD6IP, PDHA1, PDHB, PDHX, PDIA3, PDIA4, PDIA6, PDK3, PDS5B, PEBP1, PELO, PEPD, PES1, PEX19, PFAS, PFDN2, PFDN6, PFKL, PFKP, PFN1, PFN2, PGAM1, PGD, PGK1, PGRMC1, PHAX, PHB2, PHF10, PHF23, PHF5A, PHF6, PHGDH, PIH1D1, PIN1, PIN4, PIP4K2A, PIP4K2B, PIP4K2C, PITHD1, PKM, PLD3, PLEC, PLOD1, PLOD3, PLS1, PLS3, PMPCA, PNKD, PNP, PNPO, POC5, POLD2, POLD3, POLDIP2, POLR1F, POLR2A, POLR2B, POLR2E, PPA1, PPA2, PPAN-P2RY11, PPAT, PPIA, PPIB, PPIF, PPIG, PPIH, PPIL3, PPIL4, PPM1G, PPP1R11, PPP1R12A, PPP1R7, PPP1R8, PPP2CA, PPP2R1A, PPP2R2A, PPP2R2D, PPP6R1, PPP6R3, PPT1, PQBP1, PRDX1, PRDX2, PRDX3, PRDX4, PRDX5, PRDX6, PRKAR1A, PRKAR2A, PRKCSH, PRKDC, PRKRIP1, PRMT1, PRMT5, PRP4K, PRPF38A, PRPF38B, PRPF4, PRPF40A, PRPF6, PRPF8, PRPS1, PRPSAP2, PRRC2A, PSAP, PSAT1, PSIP1, PSMA1, PSMA2, PSMA3, PSMA5, PSMA7, PSMB6, PSMC1, PSMC2, PSMC3, PSMC4, PSMC5, PSMD10, PSMD14, PSMD2, PSMD3, PSMD4, PSMD7, PSMD9, PSME3, PSME3IP1, PSPC1, PTBP1, PTCD3, PTGES3, PTMA, PTPN11, PUF60, PURB, PUS1, PYCR1, QTRT2, RAB1B, RAB2A, RABL6, RACK1, RAD23A, RAD23B, RAE1, RANBP1, RANBP3, RAVER1, RBBP4, RBBP6, RBBP7, RBFA, RBFOX2, RBM10, RBM12, RBM14, RBM14-RBM4, RBM15, RBM17, RBM19, RBM22, RBM23, RBM25, RBM26, RBM27, RBM28, RBM3, RBM39, RBM4B, RBM8A, RBMS1, RBMX, RBMX2, RCC2, RCN1, RCN2, RDX, REPS1, RFC5, RIC8A, RIF1, RING1, RIOK1, RIOK2, RIOK3, RNASET2, RNF113A, RNF126, RNF130, RNF2, RNPS1, RO60, ROBO3, RP9, RPA1, RPA3, RPL10, RPL10L, RPL11, RPL12, RPL13, RPL14, RPL17-C18orf32, RPL18A, RPL22, RPL23, RPL23A, RPL24, RPL26, RPL27, RPL29, RPL3, RPL31, RPL38, RPL4, RPL5, RPL9, RPLP0, RPLP1, RPLP2, RPN1, RPS11, RPS12, RPS2, RPS21, RPS28, RPS3, RPS3A, RPS4X, RPS6, RPS6KA1, RPS6KA3, RPS6KA5, RPSA, RREB1, RRM1, RRM2B, RRP1, RRP15, RRP1B, RRP9, RSRC1, RSRC2, RSRP1, RTCA, RTCB, RTF1, RTL1, RTN4, RTRAF, RUVBL1, RUVBL2, RYBP, S100A11, S100A7, S100A9, SACK1E, SACK1G, SAE1, SAFB, SAFB2, SAMHD1, SAP130, SAP30, SAP30BP, SAP30L, SARM1, SART1, SART3, SAV1, SBNO1, SCAF1, SCAF4, SCAF8, SCFD1, SDAD1, SDE2, SDF2, SDF4, SDHA, SDHB, SEC23A, SEC24C, SEC63, SEL1L, SELENOH, SERBP1, SERPINB12, SERPINB3, SERPINH1, SET, SF3B2, SF3B3, SF3B4, SF3B5, SFPQ, SFSWAP, SHMT2, SIN3A, SIN3B, SINHCAF, SKIC3, SKIC8, SKP1, SLBP, SLC25A11, SLC25A3, SLC25A5, SLC25A6, SLC3A2, SLFN11, SLIT2, SLU7, SMARCA4, SMARCA5, SMARCC1, SMARCC2, SMARCE1, SMC1A, SMC3, SMC4, SMG6, SMN2, SMPD3, SND1, SNIP1, SNRNP200, SNRNP27, SNRNP40, SNRNP70, SNRPA, SNRPC, SNRPD1, SNRPD2, SNRPD3, SNRPE, SNRPF, SNRPG, SNRPN, SNW1, SOD1, SON, SPAG9, SPTAN1, SPTBN1, SPTBN2, SPTLC1, SQSTM1, SREK1, SREK1IP1, SRP9, SRPK1, SRRM1, SRRM2, SRRT, SRSF1, SRSF10, SRSF2, SRSF3, SRSF4, SRSF5, SRSF6, SRSF7, SRSF9, SS18, SSB, SSBP1, SSR4, SSRP1, ST13, STEEP1, STIM1, STIP1, STK24, STK26, STK4, STMN1, STOML2, STRAP, STRN3, SUB1, SUCLA2, SUCLG1, SUCLG2, SUDS3, SUMO2, SUPT16H, SUPT4H1, SUPT5H, SUPT6H, SURF2, SYMPK, SYNCRIP, SZT2, TACO1, TAF10, TAF15, TAF2, TAF4, TAF7, TAF8, TAF9, TAGLN2, TAOK2, TARDBP, TARS1, TBC1D10B, TCEAL2, TCF25, TCOF1, TCP1, TDP1, TFAM, TFCP2, TFIP11, THOC2, THOC5, THRAP3, TIA1, TIMM13, TIMM44, TIMM50, TIMM8A, TJP1, TJP2, TKT, TLN1, TMA16, TMEM165, TMEM209, TMEM222, TMLHE, TMOD1, TMOD2, TMOD3, TMPO, TMX1, TNIK, TNRC18, TOM1, TOP1, TOP2A, TOP2B, TP53BP1, TPD52, TPI1, TPM1, TPM3, TPM4, TPP1, TPR, TPT1, TRA2A, TRA2B, TRAP1, TRAPPC4, TRDN, TRIM28, TRIP13, TRIP6, TRIR, TRMT10A, TRMT10C, TRMT112, TSR1, TSR2, TSR3, TTC14, TTI1, TUBA1A, TUBA1B, TUBA1C, TUBA8, TUBAL3, TUBB, TUBB2A, TUBB2B, TUBB3, TUBB4A, TUBB4B, TUBB6, TUBB8, TUBG1, TUFM, TWSG1, TXN, TXNDC12, TXNRD1, U2AF2, U2SURP, UBA2, UBAP2L, UBE2E1, UBE2E2, UBE2O, UBE2Z, UBP1, UBQLN2, UBR4, UBR5, UBTF, UGGT1, UMPS, USP11, USP14, USP5, UTP25, UXT, VAT1, VBP1, VCL, VCP, VIM, VPS4A, VRK3, WARS1, WBP11, WBP4, WDR12, WDR26, WDR33, WDR44, WDR6, WDR70, WDR77, WDR82, WNK1, WNT7B, WRNIP1, WTAP, XPC, XPO1, XPOT, XRCC1, XRCC5, XRCC6, XRN2, YARS1, YBEY, YBX1, YBX3, YLPM1, YPEL5, YTHDC1, YTHDF2, YWHAB, YWHAE, YWHAG, YWHAQ, YWHAZ, ZC3H13, ZC3H18, ZC3H4, ZCCHC17, ZCCHC8, ZNF207, ZNF24, ZNF326, ZNF672, ZNF768, ZRANB2, ZYX

Column: media-2.xlsx-BRMS1L-TABLE_S2J
Genes (1240): AARS1, AASDH, AATF, ABCF1, ABHD14B, ACAA2, ACADM, ACAT1, ACAT2, ACBD3, ACIN1, ACO2, ACTA2, ACTB, ACTC1, ACTL6A, ACTN1, ACTN4, ACTR1A, ACTR1B, ACTR2, ADAMTSL2, ADD1, ADISSP, ADNP, ADSS2, AFF4, AHCY, AHCYL1, AHCYL2, AHNAK, AHSA1, AIDA, AIFM1, AIMP1, AIMP2, AIP, AKAP12, AKAP17A, ALDH18A1, ALDH1B1, ALDH2, ALDH7A1, ALDOA, ALKBH5, ANP32A, ANP32B, ANP32E, ANXA2, ANXA5, ANXA6, AP3B1, AP3D1, AP3M1, AP3S1, API5, APIP, APOC3, AQR, ARF1, ARF5, ARG1, ARHGAP25, ARHGDIA, ARID3C, ARID4A, ARID4B, ARK2N, ARL1, ARL2, ARL6IP4, ASH2L, ASNS, ATE1, ATIC, ATP5F1A, ATP5F1B, ATP5IF1, ATP5PD, ATP6V1B1, ATP6V1H, ATRX, ATXN2, BACC1, BAG4, BAHCC1, BASP1, BAX, BCCIP, BCKDHA, BCLAF1, BLMH, BLOC1S3, BMS1, BOLA2B, BOP1, BRD2, BRD3, BRD3OS, BRD4, BRMS1L, BRPF1, BTF3, BTF3L4, BUD13, BZW2, C11orf58, C12orf43, C12orf57, C1QBP, C1orf35, C1orf52, C2orf68, C3, C9orf78, CACTIN, CAD, CALM2, CALML5, CALR, CALU, CAND1, CANX, CAP1, CAPNS1, CAPZA1, CAPZA2, CAPZB, CARHSP1, CASK, CASP14, CBLL1, CBR1, CBX1, CBX2, CBX3, CBX4, CBX5, CC2D1A, CC2D2B, CCDC43, CCDC47, CCNK, CCNT1, CCT2, CCT3, CCT4, CCT5, CCT6A, CCT7, CCT8, CDC37, CDC42BPA, CDC5L, CDK1, CDK11B, CDK12, CDK5, CDV3, CEBPZ, CENPF, CETN2, CFAP20, CFDP1, CFL1, CHCHD4, CHD1, CHD4, CHD8, CHID1, CHRAC1, CHTOP, CIRBP, CIRSR, CIZ1, CKB, CKMT1A, CLASP2, CLASRP, CLIC1, CLINT1, CLNS1A, CLPX, CLTA, CLTB, CLTC, CMTR1, CNBP, CNP, COA6, COIL, COMMD3-BMI1, CORO1C, COXFA4, CPNE3, CPSF1, CPSF2, CPSF3, CPSF4, CPSF6, CPSF7, CPT2, CPVL, CREB5, CRK, CRKL, CS, CSE1L, CSNK2A1, CSNK2A2, CSNK2B, CSTA, CSTB, CSTF2, CTH, CTNND1, CTPS1, CTSB, CTSC, CTSD, CTTN, CUL4B, CUTA, CWC15, CWC27, CWF19L2, CYB5R3, DAP3, DARS1, DBN1, DBNL, DCAF16, DCAF7, DCD, DCP1A, DCP2, DCTN2, DCTPP1, DCXR, DDB1, DDX1, DDX10, DDX17, DDX19B, DDX24, DDX39B, DDX3X, DDX41, DDX42, DDX46, DECR1, DEK, DENR, DERA, DFFA, DGKZ, DHX15, DHX16, DHX38, DHX8, DHX9, DIDO1, DIP2A, DKC1, DLAT, DLD, DLST, DNAJA1, DNAJA2, DNAJB11, DNAJB6, DNAJC10, DNAJC2, DNAJC21, DNAJC8, DNAJC9, DNPEP, DPF2, DPY30, DPYSL2, DPYSL3, DR1, DRAP1, DRG1, DROSHA, DSC1, DSG1, DSG2, DSP, DTD1, DUT, DVL2, DYNC1H1, DYNC1I2, DYNC1LI1, DYNC1LI2, DYNLL1, DYNLL2, DYNLRB1, DYNLT1, DYRK1A, ECH1, ECHS1, ECI1, EDEM3, EDF1, EEA1, EED, EEF1A1, EEF1A2, EEF1B2, EEF1D, EEF1E1, EEF1G, EEF2, EFTUD2, EIF1, EIF1AD, EIF1AX, EIF2S1, EIF2S2, EIF2S3, EIF3A, EIF3B, EIF3C, EIF3D, EIF3E, EIF3F, EIF3G, EIF3H, EIF3I, EIF3L, EIF3M, EIF4A1, EIF4A2, EIF4A3, EIF4B, EIF4EBP1, EIF4H, EIF5, EIF5A, EIF5B, ELAVL1, ELL, ELOA, ELOB, ELOC, ELOF1, EMD, ENAH, ENO1, ENO2, ENO3, ENY2, EPB41L2, EPRS1, ERAL1, ERH, ERICH1, ERP29, ERP44, ESF1, ETFA, ETFB, EZR, FAM120A, FAM133B, FAM221A, FAM50A, FASN, FBL, FBN1, FBN2, FBXO3, FH, FIP1L1, FKBP4, FLNA, FLNB, FMR1, FOXC1, FOXK1, FOXK2, FRA10AC1, FTSJ3, FUBP1, FUBP3, FUCA1, FUCA2, FXR1, FXR2, GALK1, GANAB, GAPDH, GART, GATA6, GATAD2B, GCFC2, GDI2, GEMIN2, GGCT, GGH, GGNBP2, GIGYF2, GLO1, GLOD4, GLRX3, GLRX5, GLYR1, GM2A, GNB1, GNL1, GOLGB1, GOT2, GPALPP1, GPATCH1, GPATCH2, GPATCH8, GPHN, GPI, GPKOW, GPRASP2, GPX1, GPX4, GRHPR, GRN, GRWD1, GSN, GSPT1, GSR, GSTO1, GSTP1, GTF2A1, GTF2E1, GTF2E2, GTF2F1, GTF2F2, GYG1, H1-10, H1-2, H2AC11, H2AC18, H2AC6, H2AX, H2AZ1, H2BC17, H2BC18, H3C14, H3C7, H4C16, HACD3, HADH, HAGH, HAX1, HBB, HBS1L, HDAC1, HDAC2, HDGF, HDGFL2, HDGFL3, HEXIM1, HEXIM2, HGS, HIBADH, HIRIP3, HMGA1, HMGA2, HMGB1, HMGB2, HMGB3, HMGN5, HMGXB4, HNRNPA0, HNRNPA1, HNRNPA2B1, HNRNPA3, HNRNPAB, HNRNPC, HNRNPD, HNRNPDL, HNRNPF, HNRNPH2, HNRNPH3, HNRNPK, HNRNPLL, HNRNPM, HNRNPU, HNRNPUL1, HP1BP3, HPRT1, HSBP1, HSD17B10, HSDL2, HSP90AA1, HSP90AB1, HSP90B1, HSPA14, HSPA1B, HSPA1L, HSPA2, HSPA4, HSPA4L, HSPA8, HSPA9, HSPB1, HSPD1, HSPE1, HSPH1, HTATSF1, HYOU1, IARS2, IBA57, IDH3A, IDH3B, IFRD1, IGBP1, IGF2BP1, ILF2, ILF3, IMPDH2, INA, ING1, ING2, INTS3, IPO5, IPO7, IRS4, ISOC2, ISYNA1, JMJD6, JPT1, JUP, KARS1, KAT7, KATNA1, KATNB1, KCMF1, KCTD15, KDM3B, KHSRP, KLHDC4, KPNA1, KPNA2, KPNA3, KPNB1, KPRP, KRI1, KTN1, LARS1, LBR, LCP1, LDHA, LDHB, LENG8, LGALS3BP, LGMN, LIMK2, LIN54, LKAAEAR1, LMNB1, LOC102724594, LONP1, LRRC47, LRRC59, LSG1, LSM8, LTA4H, LTV1, LUC7L, LUC7L2, LUC7L3, MACROD1, MAGOH, MAK16, MANF, MAP1B, MAP4, MAPK9, MAPRE1, MARCKS, MARCKSL1, MAT2A, MAX, MCCC2, MCM2, MCM3, MCM4, MCM5, MCM7, MCRS1, MCTS1, MDH1, MDH2, MEAF6, MED1, MED4, MED9, METTL3, MFAP1, MICU1, MIER1, MIF, MLLT11, MMP24OS, MPHOSPH10, MRFAP1, MROH2A, MRPL40, MRPL46, MRPS26, MRPS31, MRPS35, MRTO4, MSH2, MSH6, MSI2, MSN, MSRB2, MTHFD1, MTHFD2, MTPN, MTRES1, MTREX, MYH10, MYH11, MYH14, MYH9, MYL12A, MYL12B, MYL6, MYL6B, MYO1B, MYO1C, MYO1D, MYO1E, MYO5A, MYO6, NAA10, NAA15, NACA, NACA2, NAF1, NAMPT, NAP1L1, NASP, NCBP1, NCBP2, NCBP3, NCCRP1, NCOA5, NDUFA8, NDUFS2, NDUFS3, NEFL, NEFM, NELFB, NELFCD, NELFE, NEMF, NGDN, NHERF1, NIPSNAP1, NIPSNAP2, NIT1, NKAP, NKAPD1, NKTR, NME1, NME1-NME2, NMT1, NOAZFP, NOC4L, NOL10, NOLC1, NONO, NOP10, NOP56, NOP58, NOPCHAP1, NPM1, NRDE2, NSF, NSRP1, NSUN2, NT5DC2, NTPCR, NUBP2, NUBPL, NUCKS1, NUCLEOLIN, NUDC, NUDCD3, NUDT21, NUDT5, NUFIP2, NUMA1, NUP133, NUP160, NUP93, OAT, OCLN, OGDH, OLA1, OTUB1, OXCT1, P3H1, P4HA1, P4HA2, P4HB, PA2G4, PABIR2, PABPC1, PABPC4, PACSIN2, PAGR1, PAPOLA, PAPSS1, PARD3, PARP1, PARS2, PAWR, PAXBP1, PAXIP1, PCBP1, PCBP2, PCBP3, PCID2, PCMT1, PCNA, PDAP1, PDCD10, PDCD4, PDCD6, PDCD6IP, PDHA1, PDHB, PDIA3, PDIA4, PDIA5, PDIA6, PDK3, PDS5B, PEBP1, PEF1, PELO, PEPD, PES1, PEX19, PFDN2, PFN1, PFN2, PGAM1, PGD, PGK1, PGRMC1, PHAX, PHB1, PHB2, PHF23, PHF5A, PHF6, PHGDH, PIH1D1, PIN1, PIN4, PIP4K2A, PIP4K2B, PIP4K2C, PITHD1, PKM, PLEC, PLOD1, PLOD3, PLPBP, PLS3, PNP, POLD2, POLD3, POLDIP2, POLR1F, POLR2E, PPA1, PPA2, PPAN-P2RY11, PPAT, PPIA, PPIB, PPIF, PPIG, PPIH, PPIL3, PPIL4, PPM1F, PPM1G, PPP1CB, PPP1R11, PPP1R12A, PPP1R7, PPP1R8, PPP2CA, PPP2R1A, PPP2R2A, PPP5C, PPT1, PQBP1, PRDX1, PRDX2, PRDX3, PRDX4, PRDX5, PRDX6, PRKAR2A, PRKCSH, PRKDC, PRKRIP1, PRMT1, PRMT5, PRP4K, PRPF38A, PRPF38B, PRPF40A, PRPF6, PRPF8, PRPS1, PRPSAP2, PRRC2A, PSAP, PSAPL1, PSAT1, PSIP1, PSMA1, PSMA2, PSMA3, PSMA5, PSMA7, PSMB2, PSMB3, PSMB6, PSMC1, PSMC3, PSMC4, PSMC6, PSMD1, PSMD10, PSMD11, PSMD2, PSME1, PSME3, PSME3IP1, PSPC1, PTBP1, PTCD3, PTGES3, PTMA, PTPN11, PUF60, PUS1, PYCR1, PYGL, QTRT2, RAB1B, RAB2A, RABGGTB, RABL6, RACK1, RAD23A, RAD23B, RAE1, RANBP1, RANBP3, RAVER1, RBBP4, RBBP6, RBBP7, RBFA, RBM10, RBM12, RBM14, RBM14-RBM4, RBM15, RBM17, RBM19, RBM22, RBM23, RBM25, RBM26, RBM27, RBM28, RBM3, RBM39, RBM4B, RBM8A, RBMS1, RBMX, RBMX2, RCC2, RCN1, RCN2, RDX, RIF1, RING1, RIOK1, RIOK2, RIOK3, RIOX2, RNASET2, RNF113A, RNF2, RNPS1, RO60, ROBO3, RP9, RPA1, RPA3, RPAP3, RPL10, RPL12, RPL13, RPL14, RPL17-C18orf32, RPL18A, RPL22, RPL23, RPL23A, RPL24, RPL26, RPL27, RPL29, RPL3, RPL31, RPL5, RPLP0, RPLP1, RPLP2, RPS11, RPS12, RPS13, RPS14, RPS2, RPS21, RPS28, RPS3, RPS6, RPS6KA1, RPS6KA3, RPS6KA5, RPSA, RREB1, RRM1, RRP1, RRP1B, RRP9, RSBN1L, RSRC1, RSRC2, RTCA, RTCB, RTF1, RTRAF, RUVBL1, RUVBL2, RYBP, S100A11, S100A7, S100A9, SACK1E, SACK1G, SAE1, SAFB, SAFB2, SAP130, SAP30, SAP30BP, SAP30L, SARS2, SART1, SBNO1, SCAF11, SCAF4, SCAF8, SCFD1, SDAD1, SDE2, SDF4, SDHA, SEC24C, SEC63, SELENOH, SERBP1, SERPINB12, SERPINH1, SET, SF3B2, SF3B3, SF3B4, SFPQ, SFSWAP, SIN3A, SIN3B, SINHCAF, SKIC8, SKP1, SLBP, SLC25A5, SLC25A6, SLC3A2, SLIT2, SLU7, SMARCA5, SMARCC1, SMARCC2, SMARCE1, SMC4, SMG6, SMN2, SND1, SNIP1, SNRNP200, SNRNP27, SNRNP40, SNRNP70, SNRPA, SNRPC, SNRPD1, SNRPD2, SNRPD3, SNRPE, SNRPF, SNRPG, SNRPN, SNW1, SOD1, SOD2, SON, SPTAN1, SPTBN1, SPTBN2, SREK1, SREK1IP1, SRP9, SRPK1, SRRM1, SRRM2, SRRT, SRSF1, SRSF10, SRSF2, SRSF3, SRSF4, SRSF5, SRSF6, SRSF7, SRSF9, SS18, SSB, SSBP1, SSRP1, ST13, STEEP1, STIP1, STK24, STK26, STMN1, STOML2, STRAP, STRN3, SUB1, SUCLG1, SUCLG2, SUDS3, SUMO2, SUPT16H, SUPT4H1, SUPT5H, SUPT6H, SURF2, SURF6, SYMPK, SYNCRIP, TACO1, TAF10, TAF15, TAF2, TAF4, TAF7, TAF8, TAF9, TAGLN2, TALDO1, TAOK2, TARDBP, TBC1D10B, TCEAL2, TCOF1, TCP1, TDP1, TES, TFAM, TFCP2, TFIP11, TGS1, THOC2, THRAP3, TIA1, TIMM13, TIMM44, TIMM50, TIMM8A, TJP1, TKT, TMA16, TMED8, TMEM222, TMLHE, TMOD1, TMOD2, TMOD3, TMPO, TNIK, TNRC18, TOM1, TOP1, TOP2A, TOP2B, TP53BP1, TPI1, TPM1, TPM3, TPM4, TPP1, TPR, TRA2A, TRA2B, TRAP1, TRAPPC4, TRIM28, TRIP13, TRIP6, TRIR, TRMT10A, TRMT112, TRMU, TSNAX, TSR1, TSR2, TSR3, TTC14, TTI1, TTLL11, TUBA1A, TUBA1B, TUBA1C, TUBA8, TUBAL3, TUBB, TUBB2A, TUBB2B, TUBB3, TUBB4A, TUBB4B, TUBB6, TUBB8, TUBG1, TUFM, TXN, TXNDC12, TXNRD1, U2AF2, U2SURP, UBA2, UBAP2L, UBE2E1, UBE2E2, UBE2L3, UBE2O, UBE2Z, UBP1, UBQLN2, UBTF, UGGT1, UMPS, USP16, USP5, USP7, UTP25, VAT1, VBP1, VCL, VCP, VIM, VPS35, VPS4A, VPS4B, VRK3, WARS1, WASHC4, WBP11, WBP4, WDR12, WDR33, WDR44, WDR48, WDR70, WDR77, WDR82, WDR83, WNT7B, WTAP, XPO1, XPO5, XRCC1, XRCC5, XRCC6, YARS1, YBX1, YBX3, YJU2, YLPM1, YPEL5, YTHDC1, YTHDF2, YWHAB, YWHAE, YWHAG, YWHAQ, YWHAZ, ZC3H13, ZC3H15, ZC3H18, ZC3H4, ZCCHC17, ZCCHC8, ZNF207, ZNF24, ZNF326, ZNF672, ZNF768, ZRANB2, ZYX
